Paper: PMC8659385
Source: Rummagene, which extracts columns of genes from supplementary tables. Genes are given as human symbols even where the study used another organism, and not in the table's order.

Column: mmc2.xlsx-Feuil1-gene
Caption: Supplementary Table S2
Genes (2153): AAMDC, C2CD2, BPGM, ATG4A, KRTDAP, PLEKHG1, ZFP36L1, IL33R, APELA, PHLDA2, SLC75A1, MEIS2, CHURC1, TLCD1, GPCPD1, FPGT-TNNI3K, VIPR1, HGS, SMO, DUSP18, MXD4, CARD10, IFNK, VEGFA, TP53I13, GXYLT1, MKKS, SLC27A4, EGLN3, CFAP69, ASB7, GDA, HSPB1, ANKRA2, ZNF555, DUSP2, NPR3, FTO, LIPM, LCE2D, TACC2, OR6B2, ALOX12B, S1PR5, ZNF30, PPP1R3A, TMEM25, ATP12A, CLN5, TNFRSF12A, SPOP, SLC37A2, OMG, HSD3B7, KNSTRN, SLCO1A2, LYPLA1, TBK1, NFS1, SIL1, GSTA4, GPATCH11, EML6, FMR1NB, NXT2, NUDT22, GATB, FTL, TTL, CGA, CDC42BPA, GNB5, KRTAP19-8, MBLAC1, GTF3C2, BRSK1, CEP164, ARSI, ZSCAN22, NTN3, SPSB1, IDE, KHDRBS3, ACTR6, TMT1A, PTGR2, NMB, CYP27A1, ISY1, PXYLP1, EGR1, TIMM8B, RUNX3, TPPP, ZC3H12A, OXLD1, GNG12, PTPA, PRADC1, BDKRB2, REEP5, AKAP12, NPNT, MARCHF7, TDP2, ID3, GSTO1, SPINK13, CDC42EP1, CH25H, SPRY2, CXCL14, AJAP1, MT4, GJB7, VPS13A, IL16, CLEC2A, PSMA5, CALCOCO1, PDK4, PPT2, MRPL46, UBE2Q1, CRYGC, PTPN9, NINJ1, KRTAP5-5, SLC44A1, ESPNL, RELCH, USP5, SAPCD1, KRT37, SLC20A1, HSPA1B, PDIA6, ACOT9, HSPH1, TSPAN32, POU2F1, EPGN, CETN3, ACSBG1, DHX33, FSCN1, DUSP1, GLS, ENTPD5, TMSB10, ALG1, SPRED3, CA4, ALKBH4, C1orf115, SPTLC3, TRIM22, DCAF8L1, ABHD12B, ATP5MC1, RASSF3, CTXND1, TAF11, SLC5A10, PGAM2, CTSF, TIMP3, TM7SF2, TMEM126B, SUCLA2, FBXO32, LDHC, DCK, PITPNC1, TMF1, LAMB3, MANEA, KRT9, GJA1, DDAH1, LYLDT1, GJB6, BNIPL, PHF24, IDH1, ABCA12, ETFB, HIC2, ARL8A, ACOX1, CBR1, SAPCD2, NUP153, MUC12, FXYD6, ANKRD46, CYP3A5, MT1X, ABCA1, SERPINB3, PYDC1, DPY30, ERVW-1, HHATL, PRR11, SORCS3, KRT27, KDM8, TEX35, SLC15A1, AQP6, NT5C3A, CAD, FLT4, S100A2, HSBP1, AUNIP, PREPL, TCTN1, BMPR1B, CDK5R1, TMEM131L, MFN1, INTS6, ACSL5, ACKR2, PPP1R3C, GRIN2A, SLC25A12, PAQR5, PAQR7, RNLS, ARL4A, SNX8, SFRP2, TUT7, NAAA, LGMN, ZNF592, EMC7, PNP, PGM2, SLFN13, SUCLG1, DNAJC5G, RALGPS1, BCL6B, XRRA1, ATP2B2, ILDR2, FCN1, RNF144B, LRRC8A, LHX3, SAMD9, ZHX1-C8orf76, CALML3, FABP5, RUNDC3A, ANKRD65, PRICKLE1, RCAN3, SMAP2, TCF7L1, H3C15, GGACT, PGRMC1, TUBAL3, THOP1, ITGB4, C1orf146, CHIA, DLK2, JCHAIN, PIP4K2A, MUC15, ERO1A, PDP1, JAML, PXMP4, TGFBI, ADGRF4, PEX19, BCAP29, NEK9, RHCG, THEM5, C1orf74, ASPG, EML1, IKZF4, TPPP3, VPS45, PLPP1, BAIAP2L2, IL36G, SH2D3C, TARBP2, S100A3, PRB2, MFSD1, EMB, ROPN1L, EVI5, RRP1B, JUN, ELL3, ACOT1, SLC16A4, BHLHA15, CD38, ZNF215, DUSP6, SLC7A5, CFHR2, HARS1, VXN, DR1, TXNDC15, SDHAF3, KCNK1, LPIN2, CAPN14, ORMDL1, C1orf53, TCEAL9, OR52W1, HERC5, CD226, ZNF770, ANKRD37, LRFN2, SMARCD3, ITGA5, DPAGT1, CPA5, GOPC, KIF13A, RIDA, NDUFAF5, RNF114, PCP4, ZRANB2, ACSM4, CYP2J2, PPP1R3B, MMRN2, P2RY12, CAPNS2, PMEL, YOD1, MOB2, OR6K2, PIGF, HADH, TRAPPC2, VASP, TTC24, TMEM203, FAM89A, SCG5, HSD17B2, CDCP1, SIGMAR1, IL1A, LPA, OR3A3, ARL5A, SKIC8, CLTB, SLC31A2, HMGCS1, ATP7A, TRAM2, ZW10, SLC16A1, SLC25A14, UFL1, LPP, EIF2AK1, ELMOD1, SMIM14, SMIM18, EMILIN1, LRATD1, GSDMC, GPR119, NPW, MAN2A1, TK1, PRICKLE3, NUDT12, UNC13D, LCE4A, TMED10, GABRG3, CHRNA2, BNC1, TMEM248, PLA2G2C, SLC2A9, SYNJ2BP, CACNA1C, TMSB15B, AMIGO2, RGS6, LMO1, HSD17B10, RETREG1, FAF2, ME1, TMEM123, SEC23IP, EBAG9, KRT85, PRMT9, GPX2, LY6G6C, ULBP1, HSPA14, H2AC11, SPRYD4, CYP11B1, ID4, SLPI, ZC3HC1, CTSH, ARHGEF17, CYRIA, LRRC74A, CAPZA1, CCNYL1, CAT, RARG, NCAPD3, OR52I2, SNRNP35, CPEB4, MRPL42, HPGD, APPBP2, AP4S1, DTX1, ZNF839, CHRDL1, B3GALT4, ETV1, SPIN4, ZNF114, NHS, MAPK14, TSPAN1, PLA2G4A, STK35, CFC1, TEKTL1, SYNGAP1, BRMS1L, DECR1, OR6N2, OPALIN, CD47, LRP4, SLC25A46, ABHD17C, IRF7, LCE2B, HLCS, PTGS2, TMEM144, SLX4, ENTPD2, ATXN3L, LPO, ATP5MC3, KLF8, GNAQ, HSPA1A, PRG3, ZNF521, NPY2R, DEGS1, C1orf167, PRB4, NOL4L, RETREG3, KRT15, ITIH6, COLEC10, LMF2, DBN1, IL1RAPL1, SERPINE1, UROC1, RBKS, ANXA3, SMIM5, KCNJ14, MRPS6, GLIPR1, MRPL15, SLC36A1, TMEM170B, IGFL1, BACE2, PRCP, CBR4, LEPROTL1, TEFM, TDRD3, HMX2, SPATA25, ASPNAT, NEDD8, PKD1L3, SLC19A2, OAZ1, PJA1, OR13J1, AADACL2, GRAMD1C, MFSD2B, GSG1, FCHO1, DHRS4L2, DUSP4, HJV, WDR77, ATF6, DKK1, AADAC, RRAD, TAP1, CCP110, RBX1, CNGA2, KIAA0513, HEBP1, GSTT2B, LY6E, DSC1, SH3BGRL, GPX1, TNRC6C, CPNE6, SNRPN, ANAPC7, KLF12, FABP9, RAB25, CECR2, STYXL1, BTF3L4, PCNT, SSC4D, FGF14, STXBP6, VWA5B1, TMEM52B, GMPPB, ANK2, TEKT5, SELENOP, HES4, HSPA6, WDR83, MAGED1, MRGPRG, GSC2, PPP1CC, C14orf93, PUS7, SLC39A3, KLK10, GTF2E2, SHISA6, ELOB, GPR68, TNFAIP2, PTRH2, HOXA3, TRIAP1, PRNP, NUDT5, EFR3A, SMIM7, CD8B, RGS14, ARRDC5, PAK1IP1, DOLPP1, DUSP11, ELF4, FAM3D, C11orf71, ARL6, LARP6, AGTRAP, CYP4Z1, SLC7A7, NEB, SUDS3, PPM1K, RETNLB, ADCK2, FOXA2, PGS1, ATP11B, MYOG, S100A8, MORN2, PASK, ERBB2, BIK, SLC25A43, SLC13A5, RAPGEFL1, IRX3, RHOBTB1, FKBP14, COMMD9, ETFDH, CDH11, LCE1C, DAPK3, DCP2, KRTAP2-4, HDAC10, PITPNA, IREB2, NFE2, CDKN1A, PCCB, NPM3, MRPS7, PTGES, LUZP2, GPR45, APEH, HAAO, HEXB, ACE2, PDGFC, AR, STX1A, FZD10, IMPA2, GPLD1, PCCA, CTPS1, RAB15, RPL39L, ARV1, INPP5E, TUNAR, TMEM50A, PRSS57, ADORA1, PPP1CB, PANX2, NUP35, C7orf33, CENPW, NEMP2, FMO5, FAM76B, GAS1, SIK1, TNFSF12, KCNK10, KRTAP19-2, RCOR1, SRRM2, ITGB5, FAM228A, CRAT, TP53BP2, MFSD6, ARSD, EPHB6, PBX4, SMAD1, TMED9, GBP3, DNAJC7, MVK, SPINK2, MRAS, ISG20, POLR1A, FKBP8, PPRC1, SLC2A7, EREG, KCTD4, ALG12, URB2, PPP6R3, ARG1, SHC3, DGLUCY, INHBB, DGCR2, NMU, TUFT1, TOMM40L, BEX3, ACTN1, BRF2, C1QTNF4, BTC, TPH2, PGAP3, RHOU, CD36, STOM, RUBCN, SKA2, RAB11A, TAMALIN, ODAD3, HILPDA, ZNF346, SUPT7L, IL11RA, CAAP1, ERLIN1, TVP23B, BIVM, ELK3, PLK1, TMPRSS11D, TENM2, TAFA2, SYTL2, SLC6A14, SLC4A11, SLC5A3, KCNN4, SCML1, HCFC1R1, EXOC2, RLN2, C11orf52, TMSB4X, PANK1, MT1B, SLC7A10, AGPAT5, RFX3, S100A6, TGM5, GRHL2, GJC2, FAM177B, KCTD6, PSAT1, POGLUT3, TRIM66, NEURL2, PPIL1, DLEU7, WDFY2, KAZALD1, MATN4, BKGD, PRXL2C, AHRR, GFM2, EIF1AX, CD34, CLEC9A, SREK1IP1, TRMT1L, PPARGC1B, RLIG1, LHFPL2, C4orf51, NOX1, CYP2E1, NWD2, SCYL3, MYH13, CLBA1, COTL1, SPRED1, HEPN1, PGLS, SORL1, IGF1, IL22RA1, ACOT7, JMY, GNG4, MROH2A, PANX1, SPSB2, TIAM1, FGD2, WNT5A, VCY, E2F2, CHCHD1, OR2AG1, BRDT, PRR4, SEMA4D, SLC8B1, IL36B, TRIM34, MPP3, PPP2R3A, GDPD1, TGM3, BLMH, CSF2, SLC16A3, ACAD8, ZXDB, MCM4, HMGCR, ALDH2, ANXA1, TBX5, BRME1, HEXIM1, P2RX7, ARHGDIG, CPNE7, ELOVL1, AREG, SMURF1, SNU13, FAAH2, SERPINB8, OR10G3, XPC, RBM4B, ZNF835, SELENBP1, RAD54L, TMEM178B, FBXL22, CRIPT, MYO7A, CABP2, WNT7A, SCN3B, XAGE2, OR52E2, ADAR, NOL9, NCK1, ARF6, SEC14L4, UPB1, UBXN4, ODC1, CEP135, PTGIR, VSIG8, TP53, ADAMTS2, GPR87, SH3RF1, MAS1, SH2B2, SDR42E1, NDUFA3, MRPL22, BDNF, SH2D4A, CYP4A11, OR4B1, HRNR, AFAP1L1, AKR1B10, PID1, GSTA3, CMTM3, AZGP1, VAX1, TMEM79, MYO9B, AQP9, UQCRQ, PLAG1, FOXE1, PSME3, ELFN2, RAF1, KRT17, IFFO1, MRTO4, SLURP1, ID1, DEFB1, ACADSB, HSPA12A, LCT, OPRL1, PTGER1, DLX2, MRPL40, ATRNL1, C19orf44, COPE, TRAM1, TSBP1, NET1, RBBP5, BEST3, SLC16A5, TNFRSF21, ARHGAP21, PGP, INPP5B, EGFL8, KITLG, SLC4A7, ALOX5, ZNF543, PCBD1, RASA1, CDC50A, PGAM4, KLHL3, TNFAIP3, RSAD2, ENTREP2, DUSP10, HSD11B1, UBE2T, INTS3, DUSP22, FAM229A, AKR1B15, EMP3, MIMS1, PDIA4, OSBPL10, CILK1, RORC, ANKRD36B, SLC25A20, PGAP4, FAM216B, ACSF2, GPR20, SPATA33, PPM1H, PRDX2, RIMS3, SGMS1, THY1, SLC25A29, IST1, AKTIP, B9D1, CSRP2, CIMAP1B, MLF2, CDK6, FAM117B, CALB2, MAGEF1, TMEM138, TCTA, TMX1, FLACC1, EPHB1, TTBK1, GLB1L3, SLC35F4, TASOR2, LCE2A, NSMCE4A, LXN, KRT13, XRN1, ZFYVE16, ZNF358, ULK3, SMAD7, FOXI2, CAMKK1, FBXO38, ANXA13, SUMF1, PCDHGB3, OR7A10, BORCS6, KRTAP12-2, LIPE, CXCR2, NR3C1, HES5, BAIAP2L1, CYSTM1, CCDC120, ARSF, TM7SF3, GNAI1, CES4A, TMEM9B, KLHL31, FAM234A, DHFR2, HMCN1, ARSB, ATP10B, DUSP14, GNL3, UBE4B, ADRA2B, SPINK9, NR2F6, UBE2J1, PLXDC2, OASL, TMEM106B, IL3RA, SRP9, RAVER2, ARFGAP2, RNF19B, CIAO2A, A1BG, FILIP1L, HMGN3, CIPC, HPSE, GLRX, RTN4R, GIPC2, NCF2, MEX3B, SAT1, RFC2, GRAMD4, GRK5, CRYAB, TMEM51, FGFR2, COQ2, TSEN2, BPNT1, SLC35B1, MRTFB, CXXC5, ARHGEF1, ANK3, TBC1D10A, MAB21L3, XDH, MET, NTN4, MPPE1, DRD1, UBIAD1, IFT20, TVP23C, TLR9, LYPD1, BRPF3, ADGRG2, CDK5R2, RNF122, CHRAC1, TRIM32, GPRC5A, FNDC1, KRT4, GLYR1, THBS2, TRIB3, MYADM, DLX3, CLCNKA, TMEM107, B3GNT5, GBP2, NPDC1, C5orf15, FGFR3, TMEM179B, THBS4, SLC27A2, PON2, CELA3B, ATP13A3, IL11, TMEM243, MMP1, C14orf180, GLCCI1, NHLRC2, MRAP2, FST, ZSCAN4, NDRG1, CHMP4C, WNT5B, ADAT2, GCM1, AMDHD1, C1QL1, SCLT1, VPS13B, LANCL1, RCC1L, ITGAM, CLPX, ZNF267, HIVEP1, MSX2, MT2A, CDHR1, LIN7B, NUDT6, FMNL2, NDUFB10, TBC1D8B, TNS3, CACNA2D1, VPS41, ABCC2, TMEM200A, PPP1R15A, HERC6, TM4SF1, NDUFAB1, MYBL1, UGT1A8, GNG11, PLEK2, CTC1, ITGAE, SPACA5, FBXW4, TRIM24, MACC1, CHTF8, MYCBP, CXCL17, KRT14, MAGEA6, GAS2L3, HK2, FKBPL, RAET1E, REEP1, DGCR6L, USP36, B4GALT5, TNNC1, TEX264, SLC25A34, DLX6, CCDC51, TUBB6, CELA2A, C11orf68, FGF7, ACOT8, GML, SNRPA1, ZNF695, GSTT2, METAP1D, COX7B, MRFAP1L1, CEBPA, TMEM35A, PRRC1, GOLGA6L1, SPRYD3, ZNF564, UBL7, MRPS28, TMEM86A, MSRB1, LYPD6B, LRRC10, SNX24, MINPP1, SLC9B1, HMGCS2, MAN2B2, MTO1, YTHDC2, IL17RC, RNF24, DCN, PELI2, MACIR, LY6D, BTRC, ANKRD10, VWA5B2, OR1K1, CLEC2B, STK32B, TLR4, BDKRB1, TMEM158, SPATA31D3, ZNF541, UPP1, ZCCHC10, SPIN2B, CELA3A, APBA1, HSPA8, KRTAP5-9, ATG2B, P3H4, LPAR6, STK38L, SNX21, SH3GL3, UBTF, SLC2A14, PATL2, DHCR24, LDAH, TIMM10B, H1-10, VENTX, QSER1, PKP2, ETFRF1, FGFBP1, ARHGAP25, GDF2, SERPINB13, GIMAP6, RDH10, TAAR2, TCHH, CA9, SLC4A1AP, TARBP1, UBE2N, TRERF1, ADAP2, LRAT, UBE2Q2, NDUFC1, SEMG2, ZNF491, SLC22A16, SPTSSB, SLC52A1, ASPHD1, TANC1, ADRB1, RAB5B, PRG2, FEN1, DDIT4, COXFA4, PHYHIP, LANCL3, NXPH4, ERFE, NPR2, NUTM2G, SLC2A5, ZNF232, GADD45G, CCK, PUM3, DNASE1L2, KNOP1, RIN2, ZBED2, TCIRG1, ELOVL3, BCAR1, ZNF516, CRTC2, NAGA, S1PR4, HOXC12, SEC11C, PTCHD4, RIT2, FAM227A, SFTPD, KCNJ10, ITGA3, MRPL49, SLC35G1, ADORA2B, SRSF1, MPHOSPH8, UEVLD, TAF4B, CYP3A7, CHRNA1, BTBD16, XYLT2, GJD3, FAM3C, MT1HL1, SULT1E1, KCNIP3, VPS52, NDUFA9, SNX19, METTL25, SMIM3, AIFM2, DCBLD1, TMEM229B, CNOT8, FOLH1, WNT6, FBXL5, SAR1B, DMKN, CPEB2, RARRES2, MAP1LC3A, RAB5IF, PSMA4, CRNN, KRT77, ERMP1, FOXD1, EXOG, DNAH17, SLC12A7, ANKRD2, LRRC49, TXNIP, CDC123, LGALS1, TMEM245, ARHGDIB, KPLCE, GCC2, LIG4, ALX1, WDR7, ZC2HC1B, ANGPTL4, MANF, ANKS1B, HAL, CYCS, TTC4, TMEM218, RAB40B, NAA15, PLEKHG3, NKPD1, CEMP1, BHLHE40, PPP3CC, HIKESHI, BAG3, APCDD1, HES2, DYNLL1, LAIR1, VSIG4, OR52N5, ZBTB16, MPI, EIF2B3, ZNF662, KRCC1, HPX, SLC61A1, OXCT1, KLHL27, INSRR, CDH3, PHGR1, PTPRZ1, GCNT4, OSR2, WLS, TAS2R41, SGMS2, DYNC2H1, LMAN2L, ACSM6, TST, MSMO1, SLC4A4, UQCC4, LOC105377864, CGNL1, OTOG, TMEM161B, ASIC3, CYB561, GOLGA7B, ATOSA, QPCT, PCNA, STAM2, HMG20A, SLC35F3, SLC38A9, RNF216, EYA2, GJA4, TBL1Y, RAB26, DACT2, CLP1, NFE2L3, GATD3, MT-ND6, TM9SF1, CCSAP, REEP3, TESK1, SPRR2B, COA5, RDH12, SOX2, ST3GAL5, SIGLEC10, MRS2, ORAI1, SPP1, ALOX15B, CORO2B, DDX52, CEP128, CHADL, GALNT1, UBAC2, TPRG1L, SELENOM, POLR2K, WASHC5, CASP8, HELZ, CACNA1D, PPIC, SH3BGRL2, TTLL11, ATP8A2, SELENOT, DUSP21, ZNF26, PSMC3, UGT1A6, MT3, HDIP1, GATA3, CRACR2B, CORO7, E2F3, TLNRD1, DHRS4, PCYOX1, KTI12, IL1B, CERS4, DNASE1L3, TRIM13, TCERG1L, CALML5, WNT4, ATP5PF, HSDL2, RTKN, DKKL1, TMEM80, NEFM, URGCP, PKD2, CD83, FCSK, OR4S2, PHB1, GRAMD2A, R3HDM4, INHBA, KBTBD12, CENPK, PSAPL1, MT1E, TMA7, SIRAL1, ZKSCAN1, CEP20, CDIN1, FOSL2, ZDHHC22, DDX21, TUBA1B, AGK, PPP3R2, FBXW9, ARPIN, IL38, SPINK8, PER1, RAB33A, SS18L2, BBOX1, ADGB, GFRA1, ACP3, CDIPT, NPIPA5, CMTM6, LCE2C, ZPBP2, FGF18, IL27, LGALSL, AGPAT2, GLTP, TIGAR, CCDC66, SCRN3, KRT1, KCNK7, HNRNPAB, RASD1, ALG5, CLEC18C, SH2D5, NGFR, CMTM7, C5orf46, C6orf120, CHLSN, LRRFIP2, MGAT3, DRC1, HSD17B4, CERS3, ASAP3, TRAPPC12, SOX9, STOX2, NFIA, ASCL2, NPTX2, NDUFAF8, SLC26A9, MINDY1, ABCA8, ECHDC1, CYP1A1, CEP68, STAC2, LRP8, LCE1B, PSKH1, CRLF1, GPR4, ARGFX, SPATC1L, ARHGAP8, SLC9C1, LYPD2, UBTD2, RIMKLB, LPXN, CYB5R2, CHDH, OR10J1, PGAP6, KRABD1, IL20RB, NMNAT3, WNT10B, SHANK2, FOXN3, WNT3, COA8, MFAP3L, PEG3, TBX21, DHX40, CYP4F22, MATN1, UGCG, LBHD1, EGF, FLG2, PFKP, SH2D3A, AFG2A, ST6GALNAC5, NINL, SCPEP1, CCDC107, MELK, ADM, THYN1, NOP16, MOB4, L3MBTL3, HS3ST1, FAN1, NOLC1, VRTN, ETV7, TSC22D4, DLG3, ITM2B, PTPN13, CASP7, TACSTD2, NTPCR, ACADS, ELF3, INA, ZNF275, ZNF821, PLBD1, CHST12, ENPP7, GNE, USP51, SRSF8, ADI1, SIRPA, CD300LB, MC1R, AVPR2, CYB5D1, SERGEF, ATF6B, B4GALT4, DENND2D, MAL2, CAPN2, IGFL2, UNC50, TCERG1, SHANK3, USP9Y, KLK8, SERPINA12, BCAR3, HSPB3, GREP1, DPCD, FAM241B, CTSA, GABRQ, MOSPD1, MED20, DPF3, TMCC3, KIF3B, EPHA4, ZNF251, DCLRE1B, FBXW10B, MEGF9, PYGB, IRX1, TRAPPC13, EFCAB3, FMO2, VWF, PSMA2, PCMTD2, RAB1A, GNG8, KBTBD4, UPK1A, TMEM128, POP5, HOXC9, RCC2, CSN1S1, TMEM109, ZNF85, ABHD12, TMEM185A, TIGD6, JMJD4, OR4D2, HMGB2, HOPX, FAM9B, SELE, NUDT8, RBM6, ARL4C, DPY19L1, SNX1, MAPT, LACC1, LST1, SLC44A2, FAM8A1, C13orf42, MMP9, C22orf31, ZNF655, CLEC17A, CIDEB, SEC22B, OR7G1, ADCK5, ZSCAN31, EMP1, SLC7A8, CCL26, IL10RB, SDHB, E2F7, CTNNA2, MMP25, NUP205, RASGRP1, SQLE, INTS7, C12orf60, IDH3A, VIM, CSRNP3, CDC50B, BPIFC, CBLN2, TERF2, IL20RA, MED27, GIGYF1, C10orf120, LINGO4, IGFL3, COA1, OR2T2, ANXA9, TIPE3, SPATA31F3, CEACAM3, RILPL2, MAP4K5, STRIP1, RAB7B, PCDH11Y, MTCL3, NT5M, SRPK1, TPRG1, EEF2K, PEX7, LYAR, HBEGF, CYSRT1, FBXO27, LINS1, COL9A1, ZNF480, EOMES, SRRM1, CHID1, OTUD1, PSMG3, TENT5B, XG, CHP2, SLC46A2, NAA38, SLC6A8, TSPAN6, TMEM45A, PRR9, SPOPL, KRT10, IFITM2, ZNF235, FOCAD, PLA2G4D, LONRF3, EEF1AKMT2, GGTA1, MFSD6L, TUBB3, MNMIP1, LRCH1, CMC1, PGLYRP4, NDUFS6, OR1N1, RHBDL2, COL1A1, PARPBP, AEBP2, NDFIP2, HPF1, BPHL, OR51F2, ACOX3, YPEL5, DHX58, ATP1B3, STUB1, SOCS1, SMG1, SLC18A2, FJX1, TBC1D12, ZNF488, SOX15, TNFSF11, PEX11B, ABL2, ACVR2A, GHRHR, ETNK2, TBPL2, XK, JAK2, ITPR1, ISG15, TRUB2, MUCL1, JAKMIP1, OR6C76, DPRX, SLC1A3, SIRT4, SIX5, TTC32, S100A10, TICAM1, BMERB1, LIAS, NDUFA5, MARVELD1, TMEM154, FOSL1, MICOS10, AGAP1, SUSD1, ARL1, DNPH1, NAGPA, KAZN, NCR3, PCM1, KMT5C, BAHD1, PNKD, IL37, MARCKSL1, NR2F2, MAN1A1, MPZL2, MALRD1, LPCAT2, ADIRF, MLKL, PPP2R5C, TMEM14A, AASDHPPT, PRDX3, GRID2, ZBTB20, C1GALT1C1, CEP76, PSMB1, NUDT7, FITM2, EDN2, MPZL3, CCDC141, FZD3, WHR1, TBC1D23, SLC46A1, PNO1, RUFY4, PDZK1IP1, CTSD, CD300LF, FLG, NEO1, ARHGAP22, DGAT2, SDR16C5, ERAP1, OR10A5, HABP4, SFRP1, CPT2, ZNF691, VRK2, SPINK7, ABHD15, RASAL1, HAPLN3, MGST2, AQP10, S100A9, MLN, PRPF38A, FABP7, STXBP5, EFCAB14, ZNF775, P4HA1, ZNF280B, ZFP36L2, SEMA3F, ADTRP, VAV3, ZNF69, LPGAT1, GJB2, CYP4F12, AGBL4, RYR1, DHRS2, S100A12, IFIT1, ATP1B1, REPIN1, THEM6, RELT, ZNF17, GGH, DHX32, ALOX12, ZFAND6, PABPC1L2B, NOP56, PDE6D, PHLDA1, KRT76, PLPP6, MTG2, NXPH3, FABP6, IFI30, TLR7, GALNT18, OR4X2, SCHIP1, CBFB, TRIM63, DSC2, SMPDL3A, ADD3, STMP1, RDH16, SPOCK1, GIP, CMTR2, SCN1B, SLC35A1, BEX4, LAPTM4B, MCEE, SCARA5, KATNIP, UMPS, UBE2V2, TMCO1, SERPINB4, PYCARD, ZP4, MDFI, BORCS7, SMG6, ZNF587B, GNMT, ADAM12, SNTB1, ALDH5A1, HSD17B1, MASP2, DNAJB11, PLLP, NSF, PITHD1, KIF23, TRIM3, A4GALT, IER3IP1, CBS, TTC7B, TBCC, SLC25A11, ANKFN1, CYB561D1, MYC, ACAD9, DDIT3, AGO2, NOS1AP, MYBPC1, SUPT20H, ZNF182, PPP1R1C, LRWD1, BTD, WSB2, KCTD17, GH1, TMEM50B, OAS1, SCAF8, TYW5, SNRNP25, MMP3, NREP, KCNK5, PHAF1, ATP6V0E2, FAM216A, CLCA2, PLAC1, EPHX2, CPE, EFS, BNIP2, PLA2G4C, ZBTB22, MARCHF3, INSIG2, DKC1, CEACAM1, TPM1, KRT2, PTGER3, VAV2, DHRS1, NOL3, PMVK, PTGS1, USP8, MAGEH1, UQCR10, FTH1, DIRAS1, ATP6V1C2, ZNF620, CBL, CTAG2, SESTD1, TPPP2, ASB2, ATPAF2, MPP7, ETHE1, EGR2, TMEM125, PFN3, LYPLAL1, TMEM92, RBM47, UQCR11, HSPA2, GPANK1, COL1A2, PSCA, RPIA, MXRA5, CMTM4, EEIG1, HS6ST2, CCDC92, ADAM30, POGLUT1, DGKH, OMA1, SLC11A2, CHSY1, HECW2, ATRAID, GLUD2, ERGIC2, FANCL, ARID2, PROB1, MADCAM1, CYP4B1, HSPB2, OR5B12, DSTYK, C11orf96, GLIS1, PRRC2A, TAGLN3, AUTS2, LRRC24, WEE1, CMTM8, TNFSF10, TMEM95, PCDHB14, MSMB, ZNF518B, IL13RA2, PDZRN3, DNAJC24, TTYH3, MRPL20, CHD7, STARD4, GSR, ELMOD2, SH2B1, ITPR3, LDLR, GNRH2, AP1B1, LYN, LCOR, SLC33A2, WNT2B, ZSCAN5B, LIPA, UTP18, OR10Z1, DAPL1, KLF7, C12orf42, ANXA11, SEMA5A, BCO1, RBCK1, RCN3, ID2, PDK2, SAA2, FAM174A, NDUFAF4, ZNF234, SAP30, CASTOR1, HEY1, NDUFB2, IL20, KCNIP1, CNNM2, NUFIP2, WBP1L, NEIL1, GATC, ABLIM3, IRF6, CLMP

Column: mmc2.xlsx-Feuil3-KRT1
Caption: Supplementary Table S2
Genes (50): KRT15, MMP9, LCE1B, MMP3, PRR9, S100A6, DEFB1, CYP3A7, LCE4A, KRT10, KRT2, KRT9, KRT13, KRT37, CYP4B1, MT1B, TP53, WNT6, MT1X, CYP4F22, KRT17, LCE2B, KRT76, CYP11B1, TMT1A, LCE2D, LCE2C, CYP4Z1, CYP1A1, CD34, MT1E, S100A10, KRT27, CYP3A5, S100A12, WNT4, CYP4A11, KRT14, S100A8, LCE2A, CYP27A1, CYP2J2, LCE1C, SPRR2B, CDKN1A, CYP4F12, CYP2E1, S100A3, IL1A, KRT4

Column: mmc2.xlsx-Feuil3-Unnamed_3
Caption: Supplementary Table S2
Genes (12): CYP27A1, TP53, CDKN1A, WNT4, MMP3, TMT1A, S100A8, CYP1A1, IL36B, S100A12, KRT14, IL1A
